Paper: PMC10589319
Source: Rummagene, which extracts columns of genes from supplementary tables. Genes are given as human symbols even where the study used another organism, and not in the table's order.

Column: 41598_2023_Article_45271.nxml--Parent; 41598_2023_Article_45271.nxml--Code
Caption: Hybrids were obtained in the greenhouse, using commercial cultivars as parents (Table **12**)  Characteristics of soybean cultivars used as parentsG1G2G3G4G5G6G7G8
Genes (6): PRB3, C6orf47, CLIC1, GPANK1, BAG6, MSH5
